Source: Rummagene, which extracts columns of genes from supplementary tables. Genes are given as human symbols even where the study used another organism, and not in the table's order.

Genes (10): EYS, BMPR2, F11, F7, ACTN1, ABCA4, RPGR, USH2A, RASGRP2, CRB1
Column: main.nxml--Gene
Caption: reported in the literature,32 which up-weighted hearing abnormality terms in the prior for ϕ (**Table 2**)  Known Genes for which ℙ(γ=1|y)>0.25 and the Inferred Phenotype Was Compatible with the Known DisorderACTN1BMPR2ABCA4USH2ACRB1F11RASGRP2EYSF7RPGR

Paper: PMC4827100
